Paper: PMC6407602
Source: Rummagene, which extracts columns of genes from supplementary tables. Genes are given as human symbols even where the study used another organism, and not in the table's order.

Column: IDRD_A_1551441_SM9590.docx-1-Formulation
Caption: Byeon_JC_Supporting_Information_20181112________.docx
Genes (6): ATP5PF, F2, F3, F7, F8, F9
